Gene lists read by software from the paper's tables and supplementary files (Rummagene). Names were converted to human gene symbols, whatever the organism studied; row order is not kept.

Genes (9): AKT1, PTEN, CDH1, PIK3CA, TP53, MAP3K4, SF3B1, GATA3, MAP3K1
Column: path0235-0571-sd7.xlsx-Supplemntary_Table_S4-Supplementary_Table_S4_Summary_of_coverage_for_Custom_Ampliseq_library
Caption: technology according to the manufacturer's instructions (Life Technologies, Paisley, UK) (Supplementary methods and Supplementary **Table 4**)  Table S4. Summary of coverage for Custom Ampliseq library

Genes (127): NDUFV3, ZFTRAF1, SGSH, MZB1, SLC67A2, WDR55, BCL2L15, NUCB1, COX4I1, PRRG2, CYB5A, KDM4A, GDPGP1, HLA-A, TXNRD2, GCA, CTDSPL2, RPRD1A, TCEA2, ICA1, CES4A, FAM169A, DLST, ZWINT, MED13L, METTL5, PPP3CB, MUC21, ZNF107, CHLSN, MBD2, QTGAL, EIF3H, HLTF, AP2S1, IMMT, FGD3, ZDHHC16, UXS1, KDM1A, NBN, MIP, DHRS1, RPL6, SCAMP2, FBXW5, GINS4, FDPS, CTBP2, RAD51AP1, DYNLL1, OBSL1, EEF1A1, TMEM14C, DCAF16, CCNE2, DNASE1, TMEM218, THAP6, DHX36, AP5Z1, CYB561, MCMDC2, ORAI2, PPID, CMYA5, YIF1A, CLPTM1L, C6orf141, PRG4, CAPN8, CCDC74A, SYCP1, KIF6, ZNF428, RWDD4, DRC8, HIF3A, SLC26A1, SUGP1, LRSAM1, PLAAT5, ZNF771, TRIM37, TMEM214, SPSB2, SELENBP1, PSORS1C1, STEAP2, ADAR, MTERF2, SIM2, PDS5A, PSME2, CCT5, FRK, ZMYND10, COA1, MIPOL1, ARRDC1, SERBP1, DOC2A, RPL24, CC2D1A, TUBA3C, HIVEP3, BCL2L1, STAU1, HMGB3, RHPN1, C5AR2, ZC3HAV1, PWP2, EI24, RIDA, GCC2, GTF2IRD2B, CDK20, GPBP1, IFI35, OXA1L, HAX1, PHTF1, RBFOX2, NICN1, ARMCX3, RPL31
Column: path0235-0571-sd13.xlsx-Supplementary_Table_S10-Unnamed_1
Caption: from TCGA revealed differential exon usage in 218 transcripts (p < 0.1 FDR, Supplementary **Table 10**)  Table S10. List of significantly differentially spliced genes from the DEXSeq analysis of SF3B1 mutant (n = 8) and invasive breast carcinomas of no special type from TCGA (n = 16)

Genes (70): HLA-DPA1, UBE2I, PKIB, DNMBP, NUDT5, RPL37, FUNDC2, BTF3, RPL24, CRTAP, HINT2, MYO1G, STON2, PEX2, TAOK2, RPL31, CPS1, NRXN3, CRACDL, SLC38A1, ACOX2, ADAM32, TCTA, SLX9, SHLD2, CD47, IPO9, MZB1, DCAF13, ZNF91, OBSL1, PTPRQ, LRP10, RER1, RINL, MAP7D3, ELOVL5, CYBRD1, C1orf21, SLC39A10, NUCB2, PARP14, N4BP1, RPS27, DYNLL1, RGPD2, GOLGB1, ATAD3C, SLC39A6, RO60, LAMP2, CAPZB, WWP1, KIAA1217, NDUFB1, ICA1, ARL3, SHISA9, KIAA1328, HLA-F, LYRM4, BCL2L14, PRLR, UGDH, MTERF2, TMEM14C, CRACR2B, CST3, MX2, MCTP1
Column: path0235-0571-sd12.xlsx-Supplementary_Table_S9-Unnamed_1
Caption: the breast identified differential exon usage in 122 transcripts (p < 0.1 FDR, Supplementary **Table 9**)  Table S9. List of significantly differentially spliced genes from the DEXSeq analysis of SF3B1 mutant (n = 3) and wild-type papillary breast carcinomas (n = 11)

Genes (14): ADAM12, MZB1, RPL31, OBSL1, UQCC1, ICA1, DYNLL1, ANKHD1, RPL24, F8, ABCC5, DRC4, MTERF2, TMEM14C
Column: path0235-0571.nxml--Gene_symbol; path0235-0571.nxml--Gene_ID
Caption: wild-type (n = 11) papillary carcinomas of the breast identified differential exon usage in 1**2**  Alternative gene splicing associated with SF3B1 mutations in breast cancerENSG00000111843ENSG00000071082ENSG00000245694ENSG00000088986ENSG00000170476ENSG00000003147ENSG00000114391ENSG00000120832ENSG00000124006ENSG00000114770ENSG00000101019ENSG00000228315ENSG00000131503ENSG00000148848ENSG00000185010ENSG00000141013

Genes (7): PIK3CA, CDH1, MAP3K1, TP53, GATA3, MAP3K4, SF3B1
Column: path0235-0571-sd11.xlsx-Supplementary_Table_S8-Unnamed_4; path0235-0571-sd11.xlsx-Supplementary_Table_S8-Unnamed_5
Caption: 11% (2/19), MAP3K1 11% (2/19), and MAP3K4 in 21% (4/19) (Figure 1D and Supplementary **Table 8**)  Table S8. List of variants identified from targeted re-sequencing of papillary carcinomas of the breast (n = 19)

Genes (16): SON, ZRSR2, LUC7L2, U2AF2, SF3B4, SF3B2, PRPF40B, SF3B1, U2AF1L4, SF1, SF3B3, SAP130, SRSF2, SRSF6, PRPF8, U2AF1
Column: path0235-0571-sd9.xlsx-Supplementary_Table_S6-Unnamed_11; path0235-0571-sd9.xlsx-Supplementary_Table_S6-Unnamed_21
Caption: component genes previously reported in other tumour types (Figure 1A, Table 1, and Supplementary **Table 6**)  Table S6. List of mutations in spliceosomal component genes from re-analysis of public exome and whole genome sequencing data

Paper: PMC4643177
